Paper: PMC11186850 (part 1 of 3)
Gene lists read by software from the paper's tables and supplementary files (Rummagene). Names were converted to human gene symbols, whatever the organism studied; row order is not kept.

Column: CNS-30-e14817.nxml-TABLE_1-Exposure
Genes (14): PNKP, ISOC1, SPINK7, CHST4, ITIH4, CALCB, ADGRF5, LRP11, ITIH1, GP1BA, INHBC, ARHGAP25, IRAG1, LGALS4

Column: CNS-30-e14817-s001.xlsx-STable2-Unnamed_1; CNS-30-e14817-s001.xlsx-STable6-Unnamed_3
Genes (1373): MXRA7, KREMEN1, ANGPTL4, CHST15, RMDN1, AP2A2, PSAP, B4GALT2, OLFM2, HPCAL1, GCKR, CTSF, MAN1C1, GLCE, NBL1, XCL2, PDCD6, NDST1, PCDH9, ANXA1, NCAM1, EGFR, ATP1B2, ENPEP, NT5C2, FCRL6, CCM2, TREML2, ALAD, SPATA20, PDGFRA, SELE, CTSV, CA6, RAD23B, KLK8, GLTPD2, CPB2, NTRK2, UNC5C, BOLA1, KLK11, PSG5, DNAJB11, FCN3, CA3, KDR, ADAMTSL2, CNTNAP2, RIPK2, CREB3L4, ADGRE2, HDHD2, BPNT2, CHMP2B, CFI, CMPK1, CDCP1, GAS6, PCDH10, APMAP, REG3A, AIF1L, FETUB, NOTCH3, SCIN, VWA1, FABP1, CNTN1, NTN4, BMP7, MST1, LRP10, PROK2, SMAD1, OSMR, CCNH, AHSG, ACOT13, CTSB, TMEM132D, ISLR2, SOD3, SLAMF7, YWHAB, DSC2, PGLYRP2, CRISP2, SERPINB1, HAVCR1, COL6A1, ADAM22, CLEC1B, PCSK1, TFPI2, UROD, ESM1, IL22RA2, PLD3, FJX1, DCLK1, RPN1, LTBP4, TGM2, NTNG1, ST13, GFRA1, CST6, EFNB2, ABLIM3, FAM171B, PGLS, THG1L, NLGN2, SMAP1, HSD17B14, PLEKHA1, FABP2, A2M, KPNA6, PRSS3, ROR2, VEGFA, PI3, CR2, TLR1, ASPH, PTGR3, GSTP1, TMEM106B, MFAP2, INSR, KLB, PDLIM1, PRG3, SPINK5, REXO2, ADH6, CACNA2D3, IVD, IGLON5, MAPK9, PTGDS, RSPO3, HAPLN4, SPINK2, KIRREL2, TGFBI, SIRPG, MATN3, PCOLCE, FIS1, EPHA4, LBP, JUND, SEMA7A, ARF4, FCRLB, MATN2, PDIA5, MGAT4C, EPHB2, LECT2, DSG2, FER, CCL22, IL11RA, RNASE2, TNFRSF11B, SARS2, FSTL3, CBR3, PYGL, ADAM23, SERPINA1, MAN2B2, SEMA3C, CD68, MANF, THBS4, AGRN, CELA2A, NT5M, TNR, CLSTN2, ECH1, TNFRSF1A, LIPN, OGN, ADIPOQ, F7, MFAP4, PNP, NT5C3A, DPY30, MDGA1, MANEA, ARSB, IL2RA, IFNLR1, GSTZ1, IL1RAP, MANBA, GRHPR, THBS3, HIBCH, DPP7, OMG, SIGLEC5, EPHA1, LILRB1, NPTX2, ESD, SCUBE1, UBASH3B, OVCA2, DNAJB12, SLITRK5, CD14, IL33R, SEZ6L, CD59, LRPAP1, SPOCK3, ACP6, FGL1, NID2, PRSS22, SERPINA3, PMM2, CNTFR, GSTM4, CLEC12A, VASN, PLA2R1, HINT1, SPINT3, STAT6, FAM20A, PREP, LGALS9, CNPY3, ITIH4, CLN5, PLCG2, IGFBP7, APCS, NUDT5, LPO, C1QC, CD46, ROR1, RNASE6, AKR1C4, WARS1, CA11, ICAM1, APOC3, RBP5, CCN4, SRA1, C1QL1, MTHFSD, TNFSF8, PSAT1, SERPINB5, PAM, PEBP1, PROS1, LILRA2, EGFLAM, PLCG1, ADAMTS13, CRTAM, POFUT1, SRI, MAPRE1, IL12RB1, HADH, CPNE1, PSAPL1, JAG1, DDT, INPP5B, DARS1, GZMK, IL15RA, IDI1, ARRB1, TMEM132C, PIANP, COCH, IL5RA, RARRES2, PRTN3, RNASE3, THSD1, SHH, NPDC1, ECI2, VIM, CD58, LRRC15, FLRT3, DTD2, TPSAB1, BST1, SAT2, GNLY, FH, SAA1, DEF6, INHBB, PTN, BPHL, ISOC1, CPN2, PPIH, EPHA5, MDK, PLAUR, A2ML1, CD33, SFTPB, SERPIND1, SFTPD, OLFM1, CTRB1, PSMB1, AKR1A1, MXRA8, PKP2, FAM3D, GSTA1, SLAMF6, GSR, SWAP70, UXS1, VAV1, SCUBE3, CRP, PLXNA4, PROC, IDH1, NAGPA, VSIR, TMEM132B, APLP2, DARS2, COL6A3, LUM, METTL24, VAT1, TCN1, GLO1, FOLH1, PZP, INHBA, ACP1, MBL2, DMKN, ACAT1, FBLN1, PRSS27, CFHR4, LYVE1, NPPB, MFNG, MESD, ANTXR2, KLRB1, IL10RB, SLITRK1, LMAN2, ITIH2, KNG1, CNRIP1, APRT, BMPER, B3GNT8, IGFBP2, CBL, PRDX1, UNC5B, RHOC, NMRAL1, CADM1, MIF, VNN2, IGSF8, MMP16, HEBP1, TPST2, BTNL8, HBEGF, FCGR2B, SERPINA10, PNLIPRP1, AMBP, ACAA1, PNKP, STIM1, ANGPT1, DNER, EFNA3, CTSS, APOL3, LY75, RGMB, EBI3, CST7, GOLM1, TALDO1, TINAGL1, CHI3L1, CXCL16, CAMK2D, CXCL11, FCN1, S100A7, SPOCK2, POFUT3, ACYP2, DLK2, IL18RAP, ALDOC, RAB6B, CHST11, SNUPN, FN1, ROBO1, KYAT3, MMP7, PPCS, CPOX, PSMB4, GGH, POGLUT1, FLRT2, HAGH, SAA2, GCLM, TEC, EDIL3, CXCL12, PLXND1, HP, TNFSF13B, HHIP, CD72, SERPINA12, FCER2, PLAT, ART4, CFHR2, OMD, ACADM, CA10, AK1, MMP19, REG3G, FAP, MATN4, NOTCH1, RIDA, HAPLN1, BTN3A3, TGFBR3, LANCL1, DLK1, GMPR, CTSH, DKK3, TIMP4, GLIPR2, IFNAR1, CRYBB1, FMOD, AGFG1, MMP8, FAHD1, CEL, AOC1, GSS, SERPINA5, PCSK9, FAM20B, IGSF3, TAC1, FGF2, COL18A1, LRP11, LIFR, ISG15, XXYLT1, GSTM1, PLEKHA7, REG1B, CRADD, OLA1, IL1R2, C7, HS6ST3, SCARA5, SEMA3G, CDON, APOE, BRSK2, NME2, TNFSF12, LMAN2L, OBP2B, SIGLEC9, MMP2, CCL28, TGM4, MYOC, WIF1, COLGALT1, TFF1, REN, HSPA13, GNPNAT1, MGP, BCAM, FLII, PPP1R1A, LRP4, PDCD5, REG4, CNTN4, CLEC11A, ANGPT2, FKBP2, GXYLT1, S100A9, IBSP, MMP1, PEAR1, PLOD2, LAMC2, CFH, ADK, ART3, HSPB1, SELP, LCT, ASAH2, PDE5A, B4GALT6, TPST1, GPNMB, CCL17, PCOLCE2, MYOM2, NPW, HDGF, HEXIM1, PPIC, ATOX1, IGFALS, GFRAL, SERPINE2, LINGO1, APOL1, LGALS3BP, MTHFD1, LGR4, GP1BA, CLEC4C, IL2RB, TEK, GZMA, FAM234B, RBP4, PRKCA, CLSTN1, DEFB1, PF4, VIT, SPARCL1, RSPO1, CAT, A1BG, CNN1, SCGB3A1, C1QTNF5, GPX7, SH3BGRL2, NAGLU, GMPR2, POR, CRTAC1, PLAU, SELENOW, SH3BP2, CAPN2, GALNT13, SPHK1, GHR, MAPKAPK2, EPHB4, ENTPD5, BCAN, ARHGAP45, RETN, ANXA2, LILRB5, RTP4, RRM2B, NADK, CYB5R2, APOC1, ALPG, DKK1, GKN2, COLEC12, MAP2K1, TIMD4, WFDC5, WFIKKN1, MAPK12, LGR5, SFRP4, STC1, PFKM, CCN5, FGFBP3, RET, FRZB, NUDT12, SH3GLB2, EPB41, MCL1, ST8SIA6, IL27RA, AS3MT, ACAT2, PSG3, SIGLEC14, PHPT1, PRKCB, HSP90B1, RAB21, CCL8, G3BP1, EFNA5, ECI1, NQO2, NAGK, NPTXR, DKKL1, BMP1, SEMA5A, NID1, RPE, LGALSL, PLTP, CD244, VWC2, ADH1C, F5, PPA1, AZGP1, CD4, P4HB, STX7, NTM, RBP7, CNDP1, TNFRSF17, DOK2, CFD, FKBP4, IL17RD, ITIH5, TMEM132A, MYBPC1, NTN1, LAYN, LRRC4C, IL17RA, SIGLEC6, HNRNPAB, BOC, FCGR3B, PPIL1, PRDX6, ECM1, SPON2, IGFBP3, THBS2, OAF, NCF1, LCN1, ALDH3A1, CLMP, SFRP1, LY9, NEO1, LHB, GDI2, PCNP, CRHBP, PATE4, SLITRK6, NTRK3, TNFRSF1B, CHRDL2, IDI2, CD300A, BDNF, ASRGL1, AMY2A, RBP1, SEMA6B, CHL1, CST1, PDHX, ACVRL1, NT5C, CBR1, FGFR1, KIAA1549L, IRF3, SERPINA11, HGF, GAA, SERPINA9, EPHB6, IGF2R, F10, HK2, WFDC1, XRCC4, TNFRSF21, CHST4, MGAT4B, COL9A1, CA1, CLIC5, FCMR, AGT, DNPH1, EIF1AD, AKR1B1, WFIKKN2, SHBG, CHAD, HTRA1, STARD5, AMY2B, CBLN4, DNAJC10, GDF15, NUDT9, BDH2, PRPSAP1, CHST12, EMILIN3, ARHGEF25, SELPLG, LSAMP, SCARF1, SERPING1, KLC1, CXCL9, ASF1A, IL16, ITIH3, TRIM3, CBLN1, ST3GAL1, RSPO4, IFNL3, PRSS8, TAFA5, PSG7, PDCD6IP, TSG101, CSF1R, ATRN, ENO2, CCDC134, NPL, S100A4, CES1, TIGIT, GSTO1, ANG, USP15, RARRES1, ZYX, TPSB2, SELL, VEGFC, ASGR1, UCMA, COLEC10, NAP1L4, STAT3, PDGFRB, CA13, SULT2A1, PDLIM4, CEMIP2, F13B, PLA2G7, SNX8, PPIE, IL12B, LRP8, CHST9, UST, COLEC11, ERBB3, TNC, STAMBP, ATXN3, SPINK6, NCAN, NPNT, HYAL1, FCRL3, NUDT2, CHI3L2, MMP10, NUCB1, RFK, LRIG3, C5, NME4, CD163, HBZ, PCSK2, CLINT1, CD5L, HEXB, PGM1, ADAMTS5, PMEL, CD248, MSR1, NEGR1, PTGR1, NCAM2, NT5C3B, DSCAM, TNFAIP6, CPM, CHGB, CLEC3B, PAK4, CPA4, PRSS57, CTRB2, CRELD1, CD48, PPT1, GLRX3, CRABP2, EFEMP1, SYK, RNASE1, NOTUM, GNRH2, CPXM1, TIMP2, POSTN, PTPRU, QPCTL, SVEP1, S100A16, FOLR2, CRLF1, UGDH, FGFR3, GBP2, CDHR5, CLEC4G, KRT1, C6, DPEP1, MAN1A2, SMOC2, GLIPR1, NUDCD3, FKBP1B, BLVRB, EPHA10, ENO3, APOBEC3G, AKR7A3, CST2, SORD, DAPP1, NSFL1C, NLGN1, RECQL, QPCT, LGALS3, LAG3, UROS, POGLUT3, GSTM3, LCP1, TREM1, ITPA, HS3ST3B1, PTPRJ, GRN, TXNDC12, TCN2, DAPK2, TAPBPL, CCL11, EVL, MANSC4, CLPS, CFHR5, ASIP, BIN1, GUSB, SHMT1, TBCB, C8G, CASP3, PRSS2, ENTPD6, B4GALT1, GLRX, KYNU, CD200, GRAMD1C, GUK1, SEMA4A, GNMT, MAPK13, QDPR, DDOST, PARK7, LGALS2, FGG, ACE, NCR1, FSTL4, MASP1, CHGA, TMEFF1, PLXNB2, ASPN, BPGM, ARHGAP25, PLXNA1, CPLX1, CRIPTO, AKR7A2, PRCP, ICAM5, NRP1, FAIM, CST4, ANXA7, AGRP, CCT5, SMPD1, MAPK3, GUCA2B, ENPP7, CX3CL1, DLL4, PLXNC1, NELL1, FCN2, DUSP28, CXCL1, RELT, GALNT16, S100A6, AFM, LGMN, IGFBP6, SERPINE1, CST3, CALCOCO2, CFHR1, MET, TSTD1, KLK7, SLITRK3, CD300C, SERPINB13, SAR1A, NANS, CREG1, CPQ, CD55, C1QTNF3, TNFSF15, IGF1R, FGFBP1, B4GALT7, PRKCSH, UPP1, PSME2, GREM2, MANSC1, ACP5, BCHE, ENGASE, ZFAND1, FABP4, NEK7, EPHB1, ERAP2, CACYBP, KLK10, ADH7, ST3GAL6, ADGRF5, GREM1, SULT1A3, SH3BGRL3, CD209, ACY1, GPC1, GLUL, PCBD1, SPINK7, CCDC126, PTGFRN, NTF3, CEACAM8, TP53I3, CPB1, SBDS, TXNDC5, CCL7, IL1R1, TNFAIP3, TLR3, DNAJB4, FUT8, CALCB, WFDC2, MTRF1L, PDGFD, MMP13, COL15A1, ASL, CDH17, IL7R, ITLN1, DPEP2, DLL1, HPGDS, ITIH1, FAM177A1, FHIT, FUT5, LEFTY2, PGD, KLK14, AKR1D1, MAPRE2, LYPD3, H6PD, NECTIN2, SIRPB1, VOPP1, CD274, CPZ, MDGA2, SNX1, APOA4, PSG4, LAP3, KL, PSG9, UNC5D, VTA1, CR1, SRGN, BPIFB1, MTHFS, MFGE8, CRYZ, MDH1, RTN4IP1, GSN, CSRP1, LRIG1, ALCAM, RNPEP, ADAMTSL1, CILP2, IL17B, C1QTNF9, APOA5, FOLR3, PPID, GABARAPL2, F11, FAM151A, B3GLCT, CAPG, FCGR2A, LDLRAP1, FCGR3A, APOH, UGT1A1, TF, IRAG1, SIRPA, NFASC, RPIA, PRXL2A, MMAB, ESAM, PCYOX1, GLRX2, S100A12, IL6R, SPINK1, SCG3, MIA, PIGR, ADH1A, C9, TFPI, SEMA6A, ACAN, ENG, IL6ST, IGDCC4, SEMA3E, RAB1A, DNAJA4, TCL1A, ACADVL, FAM3B, SMPDL3A, RBM17, C1RL, CHKB, SPINK4, CP, TLL1, LRRC32, FKBP7, HTATIP2, IFI16, RNASET2, PLEK, ERAP1, SLIT2, SECTM1, RGMA, C4BPA, SIGLEC7, GM2A, OLFML3, XPNPEP1, CNTN2, ENPP5, PLA2G2A, STX8, SERPINB8, MMP9, DPT, PYY, FSTL1, IGLL1, NRP2, IL20RA, CNTN5, TIRAP, TMEM190, HRG, B3GNT2, COMP, PSMD9, C1S, ARFIP1, DUT, POMGNT2, TIE1, PF4V1, FAH, APP, GC, EPHA2, FBP1, PTK7, APOF, AP1G2, CDNF, EIF2B1, ALKBH3, DNAJC17, LEPR, MX1, PXDN, ADH5, TIMP3, CCL25, TPP1, PPP2R5A, SIGLEC12, FCRL1, ENTPD1, SERPINH1, SCARF2, LILRB2, ADGRG1, DCXR, DBI, CKMT1A, UGT1A6, ADA2, SLPI, SMOC1, TNFAIP8, LGALS4, UBE2F, PIP, GP6, METAP1, IDUA, CD200R1, CD8A, MUC16, GNPTG, ADH4, IGFLR1, NOG, S100A14, PCSK7, SPINT1, HAVCR2, SERPINF1, PLA2G12B, HGFAC, ITGA2, BPI, GPT, FUT3, EGF, TFF2, MRC2, VWA2, RRM1, DTYMK, TFRC, NMB, SAA4, LRRTM2, SPINT2, GZMM, CSF2RB, TREM2, OXT, AMIGO2, SUMO3, COL2A1, PGLYRP1, IL9, TYRO3, HSPG2, ANGPTL1, GP5, LILRA6, NPTX1, BOLA3, FAS, AMY1A, IL36R, NT5E, PDXK, IL18R1, BPNT1, BCAT2, ENPP2, PIP4K2A, C3, SERPINA4, CCDC80, MAX, F2, TPI1, NMT2, FCRL4, LEAP2, GFRA2, ANGPTL3, FLT4, CSK, TNFRSF19, ERO1B, VPS26A, ERLEC1, CYB5D2, INHBC, PGLYRP3, AKR1C3, PGP, CD109, KLKB1, NAXE, LDHA, PDCD1LG2, TXNL4B, ENDOU, GCA, SPP1, GPC5, ARSK, CDH5, NAAA, CTSZ, CRISPLD2, ABHD10, COL10A1, IL1RN, LOXL3, EDAR, TAGLN2, MGAT2, TAX1BP3, HS6ST1, FBLN5, PDGFRL, CHIT1, CYB5A, CXCL6, GBP1, B3GAT3, UBE2N, PLG, HTN3, CNP, PENK, BTD, PKDCC, DTD1, CST5, CCL21, ARL3, DECR1, USP8, ANXA11, A4GALT, RTN4R, TXNDC15, KRT5, COL6A2, PRPSAP2, S100A2, TWSG1, CRAT, ANXA4, C1R, NQO1, UBLCP1, REG1A, GAS1, MPO, TESC, SEMA4D, SRL, KLK13, ADSS1, MINPP1

Column: CNS-30-e14817-s001.xlsx-STable3-Unnamed_16; CNS-30-e14817-s001.xlsx-STable3-Unnamed_23; CNS-30-e14817-s001.xlsx-STable12-Unnamed_2
Genes (1974): RBP5, PLA2G4A, KLB, UXS1, ROR1, GOLGA3, GM2A, CD38, CXADR, GSTA1, COL9A1, PZP, FABP3, RABEP1, GZMA, RILPL2, DTX3, GRK5, CFHR4, KLK13, ESYT2, RILP, ADGRE5, LPL, ENG, TIMP2, ACY1, VNN1, AHSG, IL1RN, GSTA3, PARD3, PIK3IP1, SH2B3, GSTM4, PROCR, HMOX2, PLAUR, QSOX1, PRTG, IL15RA, LDLR, TAFA5, TFF3, MOG, NUB1, FURIN, GDF15, CAT, GNPDA1, DHRS4L2, SIRT2, PKLR, REEP4, ACADSB, IGSF9, IMMT, LILRB1, COMP, SNX15, MINK1, LEPR, RRM2B, ANG, PRG3, TLR1, GALNT10, TXN, HCLS1, PIGR, SORT1, A1BG, FCGR2A, TIGAR, SHPK, TPK1, CEACAM8, PROK1, SIGLEC7, NRP2, PDLIM7, PALM, ACRV1, SEL1L, PENK, LPCAT2, CALB1, MINDY1, OMG, ICAM3, IL18, AMPD3, GFRAL, ASGR2, GCHFR, RPE, BPIFB2, CLMP, CAPN3, ADAMTS8, MAVS, HRG, ALCAM, APOBR, PLTP, SHBG, S100P, FGF21, IL17D, HIP1, BAMBI, FKBP4, WASHC3, CXCL13, PFKFB2, PDGFRB, ARHGEF5, CNTN5, SLAMF6, SPINT3, HSDL2, AKAP12, DCN, NFASC, B4GALT1, CALCOCO1, EBAG9, ITGB6, BGLAP, KLRF1, CASP3, C3, CD14, ECHDC3, GNPDA2, PRSS8, NFKB1, FLT3LG, MEGF11, CEP152, CALCA, DCXR, MOCS2, HPSE, LAG3, RHOC, ITPR1, DBN1, CEP85, CTHRC1, CPB2, FABP2, CERT1, OLFM4, DPP10, YJU2, ACYP1, SNAP29, CCN5, CD276, IL19, BTN3A2, TNFRSF10A, USP8, THBS2, S100A4, OLR1, CLPS, ALDH5A1, ANGPTL7, VASH1, ACP6, CHAD, PDGFC, PCDH17, SBSN, VWC2L, PMM2, PPP2R5A, FGFBP1, SERPINA6, NAP1L4, DDT, SOST, PCDH1, NOS2, TNFRSF12A, RNASET2, CD163, DNPH1, LRRN1, LPO, SPINK4, GPHA2, GNAS, REN, EVI5, GBP2, RNASE10, EBI3, EPPK1, ARHGAP45, HMOX1, FOLR3, LAMB1, SLC16A1, FCAMR, FABP6, NME3, APPL2, PCSK7, CXCL10, TACSTD2, KLK1, FOLR1, TSPYL1, MMP7, TANK, MICALL2, LGALS3, ACAA1, CARHSP1, NBL1, NOTCH2, ADM, CANT1, AKR7L, CXCL6, MAN1A2, PLB1, KLRD1, DSG4, SCGN, FCER2, F10, TFRC, RARRES2, TMPRSS5, CD209, TG, CXCL9, ZBP1, IST1, ADAMTSL5, DEFB4A, ADGRD1, MTUS1, DUSP29, DNAJB14, ULBP2, F13B, AHCY, KLRB1, GC, VWC2, CCN1, MDGA1, FGR, IL7R, GLA, CD1C, ARSB, NOMO1, YAP1, COL5A1, GHRL, TNFSF13B, CLEC6A, SIAE, ENO3, ADGRE1, TGFBI, ATRAID, CSF1R, MAN2B2, DOC2B, BST1, ENO1, CC2D1A, NHERF1, SORBS1, KIF1C, ADA2, CYTL1, SCN4B, CRYZL1, VSTM2L, LPA, GBP1, THPO, DMP1, CFB, GLRX, MILR1, CDH3, VSIG2, SERPINA1, IGFBP6, CD300LF, PIBF1, SEPTIN8, SKAP1, HS1BP3, EPHA4, ATRN, ACP5, MCFD2, FLT4, PXN, PADI2, CLEC4G, PSAP, RASSF2, IL22RA1, C5, SIGLEC8, GP2, ANPEP, SUOX, AMY2A, SERPINA12, RBM17, TMSB10, PTPRM, VAT1, CLIP2, ANKMY2, CD79B, DNAJC6, S100A3, EDAR, SHMT1, TSPAN8, ITGAL, CNTNAP2, GMFG, SCAMP3, ACADM, SDK2, SLITRK1, DPEP2, TXNDC15, MIF, ACP1, CD72, C2, CEACAM21, DBI, CDH23, CCL20, PLA2G15, CES2, CHGB, XPNPEP2, ARG2, SLC39A14, NPTXR, SH3GLB2, RGMA, FAM3B, HJV, PLPBP, CFHR2, PTK7, IL34, ASAH1, MSTN, APOM, CST6, IL17F, COL2A1, DPP6, EREG, PRTN3, TNFRSF6B, LYPD3, CEACAM5, CLEC7A, SCRG1, ERC2, CELA2A, TNR, SWAP70, MYBPC2, CDH17, MTHFSD, F3, SAA4, UPB1, CGB3, CEP43, SLC39A5, CD6, FSTL1, LGALS7, ADIPOQ, CEACAM6, SPESP1, DLK1, PTPRF, MAP4K5, WARS1, CES1, NHERF2, APOF, HNMT, GALNT3, PCDHB15, PEBP1, HDGF, MAPK13, DEFA1, TPR, PAG1, NRP1, PKN3, CMC1, C2orf69, TREM2, IRAK4, DPY30, FABP5, PTS, TRDMT1, LRP11, CCN3, CD300C, CCL27, THBS4, ERI1, LY9, TREH, RANBP1, FCRL1, SNED1, ACVRL1, MERTK, MUC13, DCTPP1, EHD3, CTSC, NHLRC3, NRTN, DSG3, KLK4, AHNAK2, LTB, PAPPA, NFE2, RBP2, PRG2, GPC5, CXCL14, TNFRSF10C, FSTL3, CGA, PTX3, ADAMTS13, ODAM, PSTPIP2, SCLY, TIMD4, DBH, PLIN3, IL16, MNDA, TYMP, TEX101, EPHB6, DTD1, PALM2AKAP2, TNFRSF4, CD302, FGFBP3, HLA-E, PRELP, GLB1, NIT1, TRIM21, STK4, NUMB, CD58, AP3B1, CLSTN2, ELOA, FETUB, EIF2AK2, EFNA4, CLIC5, PTPRS, CRIPTO, NOS1, CD164L2, WASF1, THSD1, MYDGF, AMY2B, RABGAP1L, FADD, ITGAV, MANF, AGER, UBAC1, NXPH3, ERBB3, ANGPT1, TGFB2, WFIKKN2, PYDC1, BCAT1, NPPB, CDH2, AREG, ENPEP, STX16, IL6ST, PHLDB1, KIR2DL2, ACY3, SERPINI2, INSL4, IDO1, MBL2, VSIR, CCDC134, FUT8, ESM1, LILRA2, PAXX, TGM2, PLXDC1, LRRC37A2, LILRB4, CRACR2A, IL17RA, PODXL2, IL18R1, PSCA, INPP5D, SIGLEC9, CNTN2, TNFSF12, ARHGEF10, IL5RA, VSIG10L, SCP2, SUSD2, IL22, TMPRSS15, FKBP1B, BID, MIA, PF4, WIF1, ASGR1, PSAPL1, CCL22, CD226, PM20D1, GUCA2A, CCL26, OXT, GIT1, COMT, AGXT, LBP, NTF3, CCDC50, TBCA, XCL1, ZFYVE19, C1QTNF6, GUSB, MEP1A, ST13, NAGA, GMPR, NPC2, FKBP5, TNFRSF11B, OXCT1, VMO1, OSMR, TGOLN2, NPTX1, DNPEP, CTSO, FGF5, PDCD1, TPPP3, DSCAM, SESTD1, MAPKAPK2, TNFRSF1A, NUCB2, HEXIM1, PPME1, MST1, OCLN, APOA4, PSRC1, TPMT, TTR, AIF1L, FCRLB, ENTPD2, HIP1R, PTGR1, CRYM, KRT5, VAV3, CSF2, CDHR5, CXCL5, HS6ST1, AHSP, PRCP, CAPS, TNFSF13, FAM171B, DNMBP, FCGR2B, TIMM10, SERPINF2, CTRB1, MME, SCPEP1, NTRK3, CDA, IGFBP1, CNTN1, ITM2A, SERPINB6, SDC1, CHL1, SYTL4, CGREF1, SMPD3, ACE, SEZ6L2, SFRP4, TFPI2, ANGPTL4, SGSH, TOP2B, ARG1, DTYMK, CD59, SLMAP, DKK3, MRC1, PTH1R, CRADD, TALDO1, DARS1, LUZP2, EIF2AK3, DNM1, GPRC5C, SULT1A1, TEK, XRCC4, CCL4, TPSAB1, APRT, CD70, MSRA, FUCA1, CCL2, SORCS2, KLKB1, OSCAR, IQGAP2, SOD1, SPINT2, APOE, SERPINI1, PSG1, IGFBPL1, RABEPK, MUC16, JPT2, NCAM2, ORM1, IL2RA, EXTL1, GPIHBP1, MECR, APOD, DKK1, FBN2, CXCL17, LTA4H, FGF2, TBCB, CLEC4D, ENPP5, HLA-DRA, ICAM5, PGA4, SPINK1, MTSS1, RALY, MUC2, CGB5, ATP5IF1, STAB2, MSLN, SCARA5, MYOM2, IGHMBP2, AOC3, CCL5, FUT5, AZU1, TMED8, GBP4, FNTA, ITGA5, PRKAB1, FDX1, TPP1, LRCH4, AP1G2, CDON, PTN, CKMT1B, SCG2, ITIH3, LACRT, SERPINA9, IFNL1, DEFB104B, LECT2, COL15A1, CCL8, APOA1, CLEC1A, LGALS9, LILRA3, ITGB2, PHYKPL, SMAD3, TNFRSF1B, PRND, EGLN1, ECE1, WFIKKN1, LONP1, GGT5, MMP13, NFATC1, KAZALD1, COCH, PPBP, LGALS7B, MICB, ITIH4, SPINT1, LTA, NOS3, VIT, CASP9, SDCCAG8, CD34, AFM, SSC5D, PCDH7, P4HB, CEP112, ENPP7, RIDA, LZTFL1, GART, BACH1, RPA2, SNAP25, WFDC2, ATOX1, IGDCC4, GDNF, CRTAM, FGF23, SIGLEC10, HAGH, TP53I3, EPHA1, F11R, EDDM3B, ATXN3, MYOM3, MITD1, CTSB, ERBB4, CLEC14A, CPA2, SUSD4, CFHR5, LAIR1, MANSC1, RAB11FIP3, KLK14, ADGRE2, EHBP1, INSL5, IL36A, LACTB2, GIMAP8, SNCG, CSF3R, RTN4IP1, GPR158, IL31RA, NAGPA, CCN4, USP28, MICA, MMP9, SNCA, PPM1F, MLN, AMY1C, ELN, CLEC4M, IFNGR2, LCAT, DKK4, CCDC80, FCRL3, CFH, CEMIP2, SCRN1, S100A12, AXIN1, SLAMF8, DRC8, TFPI, HPGDS, CBLIF, HMCN2, IL10RB, PLXDC2, VGF, DAG1, IFNLR1, TNFAIP2, PLA2G1B, GATD3, ISM1, RBP7, SLITRK6, SERPINF1, GRP, ECI2, CDHR2, KLK12, TGFBR1, GAL, PRKD2, IMPA1, CPQ, AXL, TDRKH, MEPE, HMBS, BPIFB1, AGRP, NUDT5, GLO1, FCN2, RBPMS2, PGLYRP1, PLEKHO1, EFNA1, TGFBR3, KLK8, RET, MPI, IFNAR1, MCAM, SOD2, BCHE, PSME1, GPR37, UNG, CD48, ADAMTS1, FNDC1, SEMA7A, FGFR2, GSTP1, MGMT, MMP1, CDH1, PLG, MEGF9, THBD, HDDC2, ABHD14B, TLR3, FAM13A, ST3GAL1, DXO, IL12RB1, TXNDC9, ICAM1, FRZB, KDR, FOXO1, CST7, PLSCR3, FIS1, RRM2, CCL11, DPP7, LAT, LXN, RSPO1, SFTPD, CPTP, APOC1, AKT3, POMC, LRRFIP1, CCN2, CCL23, TBC1D23, LYVE1, ANGPTL1, ENTR1, EGFL7, NMNAT1, CD86, PON2, SIGLEC6, LY6D, SMOC1, PLA2G10, GMPR2, IGSF8, ADH4, SIGLEC1, AGR2, CDNF, IL1R1, CHAC2, PSMD9, CTSH, GSN, ABL1, SFTPA2, NEO1, PDZK1, CKMT1A, ISLR2, GALNT7, AMIGO1, CD28, NT5C, CACYBP, ANGPTL2, PON1, CSF3, TIPE2, MSR1, TNFAIP8, SEMA6C, SPINK2, PLXNB2, AGRN, IL36G, STAT2, KRT18, EFCAB14, TNFRSF10B, FCRL5, CTSD, TSPAN1, NRCAM, CDH5, GALNT2, CD4, LRTM2, CACNB3, YOD1, MTIF3, CFD, KIAA0319, IGSF21, SELL, TIGIT, CLEC4C, CCL15, APEX1, SLAMF1, F11, PCBD1, CLEC1B, TP53, ENPP2, CD63, ADAM22, ZBTB16, IGFBP3, GIMAP7, MCEE, CD160, HGFAC, MMUT, ACHE, CRIP2, MFAP4, CALCOCO2, SHISA5, C1QTNF5, CPXM1, THTPA, ATXN10, PTPRB, MRI1, C1QL2, IL17C, TNFRSF11A, HAVCR1, ASPN, ERBB2, BLVRB, SORD, LCN2, STX8, NT5C3A, ASPSCR1, CD80, KIR2DL3, CSPG4, CCL16, UMOD, CD300E, FN1, RNASE6, PGF, ADD1, CHGA, HBZ, VWF, ANXA10, DPT, SMPD1, CST3, SPTLC1, NCR1, TYRO3, CLEC3B, C1orf116, IL10, KIFBP, CA4, CPOX, CRELD1, STAMBP, TFF1, TRAF2, MAMDC2, DNAJC21, COL6A3, ART5, VEGFA, C1QTNF1, DNAJB1, SIRPA, NUDT16, EDN1, THY1, SCGB3A2, MPO, CXCL11, ECHS1, ACRBP, CRNN, AKR1C4, VEGFC, MXRA8, CD8A, CLEC12A, CASP8, MDK, LILRB2, TK1, TXNRD1, AFAP1, CHCHD10, GP1BA, GFAP, NPL, F12, SIGLEC5, MMP8, BMP10, STXBP1, CCL7, CELA3A, DLL1, PLA2G2A, PON3, PRSS22, EPS8L2, AAMDC, METAP1D, EPGN, C4BPB, CD164, PI3, CDSN, MVK, RELT, SUGP1, MMP10, RIGI, AMIGO2, EGFR, C1QTNF9, SMOC2, SUSD5, IL18BP, FCN1, REG3G, SUMF1, SMARCA2, CTRC, SEC31A, ADAMTS16, DDR1, LAP3, ADAM12, DCBLD2, TSC22D1, MGLL, SEPTIN9, PDGFRA, PER3, EPO, MCEMP1, PILRA, QPCT, ALDH1A1, TNC, SPINK5, CRYGD, UNC5D, FCGR3B, SIRPB1, SLC4A1, TNFSF10, CHIT1, ADAMTSL4, GAS2, COLEC12, ANXA3, BCL2L15, CPPED1, DPP4, DAPK2, HBQ1, AMY1A, PSMG4, ITGA11, LGALS3BP, MB, CCS, RECK, CEP20, SPINK6, IFI30, FABP9, BTC, S100A11, FGL1, CCER2, IL6R, SAMD9L, TBC1D17, NPTX2, LCN15, LYAR, ITPA, AIF1, PLA2G7, LIF, PRKAR2A, CA9, GORASP2, VCPKMT, RNF43, HEBP1, UROS, FBP1, CHCHD6, LAMP1, CCL25, KLK11, GFER, CFI, TWF2, TIE1, PDCD6, OMP, BCR, CALCB, RSPO3, SMPDL3A, AMN, VNN2, TJAP1, CTBS, PTPRZ1, SAT2, TCTN3, NADK, LHPP, SIL1, TIMP4, C1S, GZMB, TEF, DEFB104A, CDKN1A, ARHGAP25, COL4A1, LAMA4, TNN, BMPER, CX3CL1, CILP, CHMP6, TXNDC5, CD248, TDP1, ERMAP, CTF1, LIFR, ADAM23, LTBP3, ADAMTSL2, FUOM, SFRP1, ATXN2L, CTSF, SCARF2, FUT3, NAA80, TACC3, SDC4, JAM2, PDCD1LG2, GPC1, NPHS1, ADAM8, ARSA, C1orf56, EGFLAM, VCAN, PRSS2, PDE5A, REG1B, LTBR, CD33, LRIG1, FLT3, SUSD1, CD83, CA14, DEFB4B, CLEC11A, UROD, TMEM25, DBNL, REG4, ANXA5, CASP10, CTRL, MAP2K1, TINAGL1, MET, LGALS4, ZPR1, FXYD5, PTPRR, ENTPD6, PAMR1, FGFBP2, PECAM1, GPR15LG, SNX2, GRIK2, FTCD, ECM1, PCDH9, EZR, PAFAH2, C2CD2L, NUDT2, B4GAT1, MZB1, BST2, GGH, VAMP5, APCS, PLAU, LILRA6, IPCEF1, DKKL1, CLUL1, TGFA, NIT2, COL24A1, PPP1R14A, CD22, NFKBIE, PDZD2, LRG1, IL32, MASP1, CRIM1, CPVL, INSR, INHBB, EIF5, ITIH1, CALB2, ANXA2, CA11, KLK10, ACAN, MAP2, FABP1, BLMH, ARB2A, SERPINB9, F2R, TGFBR2, INHBC, OPTC, GPNMB, BOLA1, PPIE, LRPAP1, RBKS, NSFL1C, RETN, SPRY2, BMP6, CTSV, EDIL3, CSF1, COL28A1, MAPK9, ENDOU, CBLN4, IDI2, SERPINC1, NFU1, TLR4, PRDX3, RNASE4, ANKRD54, VSNL1, GRHPR, GHR, TRIM58, C6orf58, CHRDL2, AHNAK, MYO9B, GGCT, LYSMD3, CHI3L1, CETN3, CCL18, COQ7, CDCP1, TNFSF14, CXCL8, JAM3, NCAN, SCARB2, SERPINA4, ASRGL1, FCRL2, CD207, GIPC3, BDNF, CD5L, LAMP3, ERN1, MATN3, SEMA4D, KIR2DS4, HS3ST3B1, KLK7, C1RL, LIPF, APBB1IP, KLRK1, VSIG10, GCLM, TNFSF11, F2, PMVK, SSC4D, IL1RAP, TNFRSF14, CRISP2, PTPRK, RNF149, CHMP1A, CA13, RTBDN, PRDX2, LMOD1, CD69, NAMPT, SAXO6, PADI4, NECTIN4, PVALB, DECR1, BOC, FGA, MELTF, GLRX5, PPL, IL4R, CPXM2, PDIA4, PTGES2, NAAA, CPM, PCSK9, GGACT, LGALS1, VWA1, PGLYRP2, CDH15, DSG2, PTPRC, BAIAP2, ANXA4, GAS6, SV2A, WWP2, SPOCK1, CDC27, HSD17B14, SCGB1A1, CD274, PGD, PNLIPRP2, BANK1, KIT, FLRT2, MMP3, C19orf12, IL12B, PKD2, CELSR2, CD300LG, OPLAH, CYB5R2, SUMF2, HSPA2, IGFBP7, DCTD, FKBP7, PRSS53, ITIH5, EDF1, SELP, EFEMP1, MESD, CLU, TGFB1, CRTAC1, UBE2L6, CXCL12, CA6, RWDD1, SERPING1, KLK3, CSTB, WASF3, SLIT2, BCAM, AMFR, TCN1, IFIT3, GPD1, DOK2, PECR, GALNT5, MAX, FOLH1, MEP1B, GRN, NPPC, CCL19, ESAM, CLEC5A, BSG, FGFR4, NINJ1, RNASE3, OGN, LRIG3, HRC, TBCC, HSPA1A, BLNK, ADAMTS4, SETMAR, OBP2B, LAYN, TCN2, FARSA, ADH1B, ASAH2, AARSD1, FAM20A, SERPINH1, SLAMF7, PRDX6, TF, KYNU, PAEP, HEG1, OTOA, ADAMTS15, SERPINB1, CEACAM1, AFP, IL36R, SNX18, CRHBP, HSPB1, VCAM1, PROC, MAMDC4, CCL17, DNAJA4, TOR1AIP1, GIP, CXCL1, IFNG, COMMD1, MAD1L1, LHB, WNT9A, KRT19, MARCO, APOL1, TREML2, MDH1, AMBP, C9, CR1, CXCL16, CTSS, FKBPL, PBLD, SLURP1, EFHD1, POSTN, MEGF10, GPA33, LTBP2, FCER1A, IL17RB, SEZ6L, VTI1A, DSC2, PSME2, C1R, APOA2, KEL, ENTPD5, CLEC10A, ART3, PRR4, TNFRSF8, F7, CD109, COL3A1, PRKG1, CD101, VPS4B, DDI2, LILRB5, PAM, IGF1R, HYOU1, CES3, ICOSLG, LY96, CEACAM20, ERP44, LSP1, BTN2A1, CIT, TFF2, CNPY4, RPL14, SULT2A1, NPY, CCL21, CASP1, PPCDC, NT5E, DDAH1, IL33R, YES1, S100A16, CNDP1, FCRL6, CEP170, CD177, PARK7, PGLYRP4, FES, HSBP1, SF3B4, CPA1, ITGAM, SCG3, NAPRT, SPON2, PKD1, VASN, TNFRSF13B, FAP, PXDNL, PTPRN2, BRSK2, SNX9, EPHB4, NCAM1, ITGB7, CD5, NTRK2, PCOLCE, RBP1, C8B, PYY, RNASE1, ADGRB3, MTR, ITGA6, SERPINA3, FOLR2, CLEC4A, THOP1, CD2AP, GCNT1, TTF2, OGFR, RTN4R, PTGDS, CA12, TNFRSF13C, WFDC1, GP6, KIRREL2, MSMB, CLGN, STX7, ADA, SERPINE2, GASK1A, PNMA1, ACOX1, SRP14, RGMB, APP, SERPINE1, BACC1, RLN2, TST, PEAR1, ATP6V1G2, REG1A, CD244, M6PR, CD27, TNFRSF19, AMY1B, LEFTY2, LGALS8, IGF2R, TMPRSS11D, CPA4, GLT8D2, MANSC4, PVR, SPRR3, SERPINA5, LATS1, CD36, TIMP3, LILRA5, CA3, IL20RA, FABP4, LYZL2, EPHX2, OGA, IGSF3, NECTIN2, CENPF, LAIR2, CD40, VAMP8, TRIM5, BCAN, LYPD8, GZMH, IL1R2, LRRC38, DYNLT1, SCGB3A1, ENPP6, FAS, MTHFD2, CD84, SPARCL1, GFRA3, CSF2RB, RNASEH2A, GP1BB, CLC, PILRB, CDHR1, BAG3, CKAP4, ABO, WFDC12, PEPD, CA2, VSTM1, SERPINB8, BCL2, CST1, NELL2, VEGFB, PRTFDC1, LGMN, IDUA, PRDX5, PTPRH, PRDX1, PDGFA, TCL1A, NCS1, SPP1, SLA2, DDHD2, SERPIND1, CTSE, TYRP1, SCARF1, CHLSN, ROBO4, TNF, LRRC25, DPEP1, LY75, CD74, SH3BP1, ANGPT2, MATN2, PHACTR2, GSTT2B, C1QA, BTD, PACS2, DRAXIN, PODXL, AMBN, SPARC, ANGPTL3, EPHA2, BTN1A1, GFRA1, KITLG, C7, ITGBL1, AGT, LMNB1, ARFIP1, FASLG, ITGB5, NAGK, SPINK8, TRIM25, CWC15, HAVCR2, PIK3AP1, FAM3D, CAPG, VTCN1, CRISP3, ANXA11, PNLIPRP1, RARRES1, CNTNAP4, NOTCH1, CPE, TNFSF8, AKR1B1, PI16, IFNGR1, CASP7, PRRT3, SFTPA1, CNTN3, CCL13, KLK6, CNTN4, LDLRAP1, PDCD5, DEFA1B, DNAJB6, BOLA2, SEZ6, TNFRSF9, TNXB, RAD23B, NCF2, PROS1, CTSL, ICAM4, HLA-A, ACTA2, FBLN2, SPON1, IL7, S100A14, NMI, SPAG1, CRH, CNP, SOD3, SELENOP, CD46, CD300A, IGFBP4, CREG1, CGB8, CA1, CPB1, ALPP, RALB, CIAPIN1, NELL1, CCL14, CCL24, SPRED2, CCL3, DTNB, ADGRG1, KHK, ROBO1, AOC1, MYOC, CLSTN3, PRAP1, MFAP5, CTSZ, PLCB2, CD55, NID1, GRAP2, QDPR, MPHOSPH8, SELPLG, FOXJ3, AMOTL2, TRIM40, ADAM9, GFRA2, CD200, CRELD2, NOTCH3, PARP1, STC1, CEBPB, KIR3DL1, NID2, DNER, IL20RB, COL1A1, ING1, ZP3, TSPAN15, ITGA2, NCR3LG1, B3GNT7, INPP1, TPSD1, S100G, HSPB6, HGF, BPIFA2, ST6GAL1, CAMKK1, HPCAL1, PCDH12, ENAH, SERPINA11, DAPP1, TMEM132A, IL10RA, PLAT, BOLA2B, APOH, LMNB2, PPP1R14D, CEACAM16, KIR3DL2, ARL2BP, HSPG2, SEMA3F, OSM, GRPEL1, CA5A, CR2, REG3A, S100A13, FST, HYAL1, ROBO2, LCP1, ALDH3A1, CD7, CD200R1, PRSS27, CDH6, ZBTB17, SELE, FHIT, CRYBB1, TNFRSF21, GGT1, MMP12, IGFBP2, GIPC2, FCAR, KLK15, FSHB, MFGE8, ADAM15, CEACAM19, CST5, LAT2, BNIP3L, ENSA, DDC, COL18A1, NPDC1, NEXN, PDIA5, STC2, ICAM2, GNLY, PLXNA4, PINLYP, HADH
